Paper: PMC9713802
Source: Rummagene, which extracts columns of genes from supplementary tables. Genes are given as human symbols even where the study used another organism, and not in the table's order.

Column: ol-25-01-13604.pdf-2-A_Breast
Genes (33): ADGRA2 AMER1 ATAD2 CCNE1 CDC27 CIC CTNND2 EGFR ELF3 EP300 EPHA2 ERBB2 IDH2 KMT2C MAP2K1 MCL1 MDC1 MSH4 MTOR MUC16 MUC6 MYC NSD1 PMS1 PRKD1 PTCH1 RAD50 RBM10 SMARCA4 SPRED1 STK11 TFE3 TRRAP

Column: ol-25-01-13604.pdf-3-C_Lymph_node
Genes (24): BCL6 CDC27 CDKN1B DAXX DOCK2 KLF6 KLHL6 KMT2A MCL1 MSH4 MYC NUDT18 POLG PRDM1 PTCH1 PTPRS RECQL4 SLX4 SRSF2 STAT5A TP53 TRRAP ZNF217 ZNRF3
